Paper: PMC11106987 (part 1 of 5)
Source: Rummagene, which extracts columns of genes from supplementary tables. Genes are given as human symbols even where the study used another organism, and not in the table's order.

Column: 12885_2024_12367_MOESM4_ESM.xlsx-ASIC2_GPD1L_and_FAM213A-Unnamed_1
Genes (385): OSM PGPEP1 ZNF442 IGF2BP3 PKD2 TRIM56 APBB2 GRIK4 STAU1 PHRF1 RPN2 CALCOCO1 MAP2K3 OXCT1 ORC4 ACOT2 MERTK LSAMP RBFOX1 POLR3GL MRTFA DTWD2 TLCD4-RWDD3 RYR1 GSAP DRC8 TTC19 NSL1 HNF4G GLRB OLAH HMX1 WDPCP COL4A6 HNRNPR DMD PRKAR2A MYO7A LPAR1 NPSR1 TGFBR3 CCDC85C SEC22C RPLP2 FBXO8 ERN1 EPB41L2 SORCS1 PNMA5 RBL1 PRLR CBLB RPL28 EFNA5 USP7 MTHFD1 ARHGDIG TAMM41 EXT2 MATR3 PIBF1 HLA-DOB SSPN MYRIP OR2L5 PTRH1 PRELID2 UST EMP1 CHCHD3 DGKD SPNS3 CCDC178 RAPH1 NAP1L4 MC1R SAMD8 SCARB1 OSBPL6 AQP11 ZNF595 GRK5 DEFB121 STEAP4 RUNX1T1 EGLN3 KIAA0319 MDGA1 OPCML DLG2 AVPR1B FAM193A LPO C19orf18 SMU1 CEP20 STK4 UIMC1 MSH6 NEGR1 ZCWPW2 OXR1 PDE4C NPAS3 ACADS TLCD4 WDR70 ADK SAGE1 SGSH FGFR1OP2 EXD2 FYRD1 APMAP ZMYND12 TMPRSS12 KLC4 UQCC1 HIVEP1 EEPD1 CTRB1 ETFA SLCO1C1 PLEKHA2 NDUFV3 TMEM229B CACHD1 NLGN2 MED21 NICN1 CPVL USP15 PPP6R1 VEGFC MTBP LINGO2 ASB18 DHCR24 TFEC CD83 ATP2B2 CKM ATP11A FAM171B TXLNG CACNB2 KCNN1 NALF1 PALMD MGST2 SETD7 PRKCH CADM2 SCART1 POLA2 POLH SOCS4 AFG2A APLP2 POLR3H ZMIZ1 LAP3 NCK1 SNX24 BMP10 RNPEPL1 SSBP2 UBE3D TMEM183A ELMO2 COG5 B3GAT3 EPB41L4A SFMBT2 TP53TG5 SNX14 SEMA4B UBE2L5 SPOP RPH3A TLE4 FLVCR1 GRIK1 FAM32A ATP13A4 CACNA1E ASB1 PDIA6 ZSCAN25 SLC45A1 LRRC1 SLC16A14 MRPS28 PPP5C FKBP5 RAPGEF2 DPYSL2 QKI SLC8A3 EXT1 TANK HYDIN OTC PPP1R37 DISC1 DHX36 SHOC1 TEKT3 GALNT11 PRRC2A CNTRL TRAP1 REDIC1 GIPC2 CDKL1 MYO1B GATM NLGN4X CALY CCDC120 DPYD IMMP2L CMTM7 SPOCK1 SND1 RPS24 RPS3 KPNA1 PSD2 ST6GALNAC5 TMEM154 OTOGL USP35 HTR2C DYNLRB1 NPIPA3 TASOR RIT2 ITIH5 PYGB NSUN6 VPS26A ZNF33B EPSTI1 EPN2 WEE2 PLEKHO1 INO80C BCHE NAA25 DENND1A TTC33 TMEM91 KSR2 ACOT7 TBXAS1 MARK4 UNC13C MAP2K5 RASGRF2 BTBD6 SLC6A4 RNASEH2B JPT1 EPHA3 GPR179 LBHD1 C15orf40 PTPRJ MS4A3 UBE2G1 LINC02210-CRHR1 ARHGAP39 GTF2IRD2 DLC1 CD5 RELN UNC119B IPO7 GPR152 DCDC1 DOT1L HOXB7 EIF4E2 HCN3 WDR62 FAM217A DNAJB4 EPHB1 GAD1 ARL15 IL32 PPP1R2 PLXNA2 TONSL PEPD KLRD1 ZNF26 PHLPP2 SIN3B ANKRD44 RAB22A LRRC52 EPB41 TRAM1 SPX SERPINC1 PIP4K2C HLCS UBR2 MAGI1 GABRB1 TMEM255A TRIM42 FAM149A SHISA9 SEL1L3 LAMA2 MRPS22 RBM14-RBM4 HIKESHI MEIS2 NWD2 PDSS2 PNPLA7 SLC49A4 DNAJC16 UNC5C DOCK10 IL17RA ZNF251 PLPPR4 NRG1 NKAIN3 LRIG1 LAMB4 BEND7 SDC2 ANO5 CHST11 EPAS1 PTPRD CADM1 EPCAM OPRD1 NTRK3 ANO9 RBM4 KIAA1217 GALNT9 NOD1 YME1L1 RBKS NSG2 FOXO1 DLG5 HOXB9 DRC11 GGH CRAMP1 SLC9A7 INTS2 AKT2 TENM2 GOLGA2 ASTN1 RPRD1B DMAC1 EXOC3 APTX ATP13A2 TRIO FNBP1 KLHDC2 ALKBH3 HUWE1 AGPS NFE2L3 UBTD1 FAM194C PPP1R12B OTUD7B SPINK5 ZBED8L PLOD1

Column: 12885_2024_12367_MOESM4_ESM.xlsx-ASIC2_GPD1L_and_FAM213A-Unnamed_3
Genes (557): APPL2 CCL28 NPNT BNC2 DNAL4 TNFRSF8 MAPKAPK5 VDAC3 SNX13 DTWD2 TASOR2 NCOR2 PARVB DSE LRAT RNF114 AKT3 ZNF236 GDF5 PLCG2 NRXN3 MS4A18 GRIA4 SLC44A5 CCNT1 ADAM15 MRPL1 HMCN1 WDR90 PROS1 FGF12 PPP2R5C CCDC88C PKIA GARNL3 SLC35F3 DOCK1 GABRR1 DRD2 SIL1 SH3PXD2A ACOT13 ASB7 TFR2 CNTN5 KMT2A RRAGB KCTD8 TYMS ITPR2 CDH11 CLOCK INPP5A LARP4B CLRN3 SLC22A6 PRSS21 TGFA CX3CL1 SCTR WIPF3 SFXN5 DNAAF1 MTUS1 CD300LG SLTM LUZP2 MPPED1 ATF7IP EMILIN2 WDR62 NXPE1 JPT1 RAD51B BCAR3 FBLN5 ZBTB7C GREM2 VPS13A CHST3 PAQR9 TMEM108 MAP3K19 CAMK2D ZC3H7A PHF7 BTBD10 RTKN ATG10 LRP8 ADGRB1 GPC5 COL4A4 ZBTB44 CDH10 EPS8L1 INSYN2A SNX5 MID1 LRTM1 NIPSNAP2 RGS7BP MSH4 CEBPZOS VAMP4 UHRF1 GYG1 CHURC1-FNTB CDK14 LBR PLEKHB2 ERBB4 SEMA6B EMP1 SYCE2 GARIN1B TET1 KLHL5 FSD1L SOX6 ZAN MBNL1 ZNF529 CEP162 TTC3 PTPRB POLR3GL NRIP1 ZNF620 SLC16A14 RAPGEF5 KCNAB2 NHSL1 TMPRSS4 SFMBT2 SHISA9 CTIF ABCD3 POLR2F KCNQ3 DMAC2L PPP3CA MVB12B FOXN2 TPP2 SKIC3 NAA20 ANKMY1 PPM1E TP53TG5 ARHGAP24 ANO6 SLC26A6 NSD1 YBX3 CXCL13 GGACT UQCC5 FAM222B RPGRIP1 VWF TRABD2A CHST9 MRPS17 RAB3GAP1 RFX2 OXER1 KCTD9 CREBRF ESYT3 NEGR1 ADAM12 NRXN1 CIDEA PADI3 CHN2 RCN2 FAXDC2 DNMT1 SERPINE2 PTPRR CFHR4 ICE2 FAM186A TRPM2 DLG2 PROSER1 SENP6 RNF14 CAPN3 KCNK13 PDE10A ADORA2B WDR33 FLRT2 GPATCH2L TRAK1 MSH2 RNF180 MTMR12 PATJ BORCS7 EAPP SIK2 ZFR2 COBLL1 IQSEC1 CACNA2D4 BRCA1 OR4N2 COX10 SLC4A10 ADD2 BABAM2 PDGFC MARK3 THSD7A PLCXD1 PTPRJ SECISBP2L ZFP2 SOCS6 ZBTB39 PIK3R1 PUM1 PTPRD B3GALT2 DNAH5 CAMSAP3 EBF3 SAFB2 PRKAR2B DOCK11 ARHGAP28 TRAM1 MRPS28 CDKL1 PNPLA5 CPLX1 LDB2 FAM107B RYR2 PARP16 OLFML3 RBM44 ACSL3 KLHL27 TRPV5 ISLR2 FAM114A2 NBR1 RPS6KC1 PDZD2 CLDN16 ATG4C WWC1 KIF13A CDKAL1 ATP6V0D2 FRYL ELMOD2 PTPRM HMCN2 CALCR FAM110B ADGRB3 KLHL29 BRINP3 ZNF33B USH2A CPNE8 DAZAP1 HHAT NID1 SGCD SPTAN1 DNAJC12 MMP27 ZNHIT6 MAEA BLTP3B ATP6V0A2 GAB3 SLC22A25 RUNX1T1 TENM1 MAD2L2 SPIN1 ARL5B MACROD2 P2RY12 KRTAP10-4 LRP6 PPP4R3A SLC35G1 KSR1 TADA2A SEPSECS ARID5B MYG1 INO80D LHFPL6 SIK3 MYRFL POLA2 OPRD1 MRPS22 FRY SCARA5 KLRD1 KANK4 WASF3 MRPL33 PPP1R12B SMIM20 EML6 PRKCB GALNT14 RSPO2 RBM6 DENND2B ZNF823 GCNT2 EVC POU6F2 CFDP1 TIGD5 NPAS2 TAFA5 N4BP2L2 NR2C1 CHCHD3 EPB41 RALGAPA2 PHLPP1 PAMR1 OTUD7A DNAH12 C6 MYOM3 WDR81 THRB ADARB2 IGSF11 PTCHD3 CAMK4 KDM4C DQX1 GPRC6A MCM3AP RPLP0 PHTF2 OSBP2 PHF14 SNX24 MYPN TMEM117 TEX9 GCNT4 RBPMS DNAJC27 MCC ANKRD11 KALRN CDKN2C FSTL4 TTBK2 ZDHHC20 ABLIM2 MORN3 CD163 PIK3C2B AP4M1 IL1RAPL1 CLCN3 JAM3 SMPD3 FHOD3 DPY19L4 MAP2K2 HNRNPF SORD INTS6 TPCN2 DUSP22 WDPCP FRMPD4 DGKB LMX1B OSBPL2 VWC2 METTL8 PMVK OSBPL6 KLF13 GJB1 STX18 TTC21B RABGAP1 DENND6A PAPOLG CHLSN SLIT2 C12orf42 KCNMB2 OPN1MW2 FAH IDE PKNOX2 TONSL FZR1 KRT16 ANKRD28 HLA-DMA CR2 FLCN MAP2K3 ROBO2 ITGAX HACD3 BICC1 CDIN1 CTNNA2 IRF2 IRS2 NFAT5 ARPP19 IKBKB DDX46 MYO1H DICER1 PARG NTRK3 JAKMIP1 ZNF420 TSPAN15 CDK11B B3GNT2 TGFBR3 DOK6 VPS41 KDM3B NT5DC1 ALDH1A1 SLC2A13 NLGN4Y TBC1D5 CUL1 CPXM2 MAPK14 PCDH9 CHRM2 TREM2 RNF141 VWCE KCNN1 FBN2 CACNG2 CRYBG1 PTBP3 PCSK6 NR6A1 POLDIP3 SLC16A1 AGO2 TSHZ2 MDH1B INTU ACP2 AK9 ATXN2 SLCO5A1 PROSER3 AFG2B ADCK1 ADAM9 AFF2 CYBRD1 DCDC1 TANK TMEM212 TM6SF1 PRELID2 APOH BTD ZNF664 UCHL3 ZMYM4 PAQR5 ATP13A2 GRB14 CAP2 HRK PARP14 DUSP16 TREH CPPED1 METTL6 KMT2E SLC20A1 PHF21B KIF11 RELL1 LGR5 BCAS3 FAM228B GBF1 OR1C1 SPMIP2 ANGPTL4 RBMS3 CFAP36 ESRRG ANGEL2 TBC1D22A ZNF536 HS3ST3B1 PPP4R4 HPS4 SEL1L3 COL4A6 SLC9C2 SHOC1 COG2 MIS18BP1 NINJ2 CDR2 PYGB SH3RF3 AZIN1 ANKDD1B PTCH1 INTS1 WDR64 FNTB TMEM116 PRKCZ TFDP2 NBPF26 DIPK2A TM9SF4 CYSTM1 RARB C1GALT1 SESN1 CSMD3 OR8D4 COL4A3 TMCO4 MINDY4 HMG20B SLIT3 COL21A1 SERPINB6 FAM193A SANBR TMEM163

Column: 12885_2024_12367_MOESM4_ESM.xlsx-ASIC2_GPD1L_and_FAM213A-Unnamed_5
Genes (279): SHB TNKS DPYD UNC5D SPON1 ZNF257 GRIN2A CCDC63 KRTAP2-3 KLF12 GRIK2 CCDC3 TBC1D3C ATP2A2 COL4A6 KDM4C FMR1NB SNX24 CHST11 CNR1 LMTK3 GPAT4 KLRG2 APP STRADA PRR12 THOC3 ERCC2 LEMD3 PIK3IP1 FREM2 SLC25A15 CDH8 CLASP1 TSHZ3 ZNF98 TBXAS1 LUZP2 SNX1 TPK1 BHMT GPR141 CPNE9 DCAF15 KCNIP1 MAIP1 PKP4 ABCA12 TLCD3B MRPS15 FOXN3 VTA1 GMDS SASH1 TOMM70 CCNK OR5K1 ZNF33B TOGARAM2 USP28 DMAC2L TXK TSPAN8 OPA3 NUMB EPDR1 CTH SCN8A EGLN3 CALCRL TJAP1 TNPO3 EMX2 TAFA5 BAZ1A OC90 DISC1 TENM4 PLXNB1 ARMH4 TRIM26 HPS1 SCUBE2 NAV2 DOK6 NCAPG FBXL19 ATP13A2 HIBCH ZNF423 YWHAE VPS37C ING5 UNC5B SGIP1 TK1 SLC9A9 ZNF37A CAPZB UNC13C NF1 KIAA0930 TMEM67 SHISA9 THOC1 CNTN5 GBX1 TRIP11 EPB41 FAF2 DRAM1 MIGA1 BTBD9 DEPTOR HPS4 ELFN1 CEACAM4 ZNF263 LARS1 TMEM161B HSF5 COL4A4 USP37 RPLP2 C9orf72 POLA2 TRAM1 OBSCN GAD2 CYSTM1 CMTM1 C2orf80 LRP1B HOXA3 SLC16A14 SPA17 TRIOBP NELL1 OPRD1 CD4 SLC22A9 PRDM16 CLCN4 SCUBE1 BEND4 CKLF-CMTM1 VMP1 C1orf21 CCDC39 GRHL3 ZMIZ1 RP9 UBE2D2 RHEB EMP1 SLIT3 CATSPER2 CHIC1 SRP68 IP6K2 CRB1 BASP1 TRAP1 RPL10 RNF38 LYN TGFBR3 KYNU EGFR LCMT2 SVOPL JAM2 ZBTB7A RNF121 TTBK2 OSMR MFAP5 GAPT C2CD3 MALRD1 CEP126 STMN1 PDE3A DLG2 ZEB1 HOXA6 CAV2 WDR62 DNA2 DGCR6L NOM1 SIMC1 RNF141 MED13L KATNIP ZNF800 RPP38 ECPAS POLR3H AKT3 GPHRA SYT10 MAST2 STAMBPL1 OSBPL9 SNRPF SLCO1C1 C12orf76 NYAP2 CNGB1 EPS8L2 BMP8A MIPOL1 IL20RA KASH5 WDTC1 SIRPD RAB2A IRAK3 VWDE ILRUN PARVG PLA2G4E UTP6 DDX46 CDKL1 MAGI1 EYS FGD3 NPAS3 STK33 RUSF1 TEAD2 DHRS4L2 CAMK4 NEXMIF PRKDC XPNPEP3 DAAM1 IMMT PARP11 PTPRD SGK1 PLA2G4A ADGRE3 ACVR1C AKAP1 CIB4 SNU13 DCPS PLOD1 SDC3 ZFAND4 JPT1 SERGEF CNTLN ANGPTL4 PAFAH2 C13orf42 PHKB DNAH12 CTNNAL1 DRD2 MAP2K5 RBL1 CACNA2D1 N4BP1 LPP CYFIP1 LMBR1 EML6 PPP6R3 SHOC1 ANKK1 KMT2B DIP2A COPS4 NAA50 LRRC28

Column: 12885_2024_12367_MOESM4_ESM.xlsx-ASIC2_GPD1L_and_FAM213A-Unnamed_7
Genes (296): STPG2 CDKL1 GJC3 LMBR1L NLRP13 DAB1 ETNK1 HS3ST4 ESR1 POTEG PDE5A DEPTOR ARHGAP17 MIPOL1 CNBD1 EXOC7 KCTD8 ZNF846 KDM5A MYH11 PGAP6 ELMO3 SLC9A2 RABGAP1L PTPRD ZNF354A TMEM131 STRN3 SPECC1 KRT39 SEMA5A IQCJ PALM2AKAP2 MYO7A PRKCQ PLPP7 MAP3K5 PSIP1 SETD1B MAML3 ZNF236 SMURF2 ZMYND11 RCN1 ACMSD ABCA13 TOP2B SLIT2 CDH18 DNAJC1 NAA60 BRAP DTD1 EMID1 CXCL13 SCN10A PHACTR2 FHIT CMTM8 ZNF883 PGAP1 KIAA1328 CAMKMT SPAG1 GPATCH1 APCDD1L TMEM132D ALPL GIGYF2 SH3BP5 ROBO1 RBM4B NRK ADARB2 CCNY ACTR3 PIGC SMARCD3 LUZP2 RBMS1 NSD2 CDC42BPA ADCY10 SDK1 DSE AGXT2 LPP ABR TRAK1 ZMAT5 ATP9A FBXW7 CCSER1 STARD13 AGBL4 CHRNA7 ATP6V0A1 EPHA6 ELMO2 FRAS1 TDRD10 SNX30 C12orf60 ESRP1 E2F5 MYO18B ZFYVE26 CNTN4 CCDC172 SGCZ POU6F2 NRXN3 SERPINE3 LRRIQ4 GOLM2 DNAH11 ATP8A1 MEGF10 CADPS EVI2B LRRC40 RFX7 VASH1 NOS1AP TMTC2 PACRG MAGI2 NAE1 AGBL1 NLGN1 PDZRN3 ARHGEF26 MAP2K5 EVC CDKL5 SIPA1L3 PLCXD3 FAM194C RTKN2 KALRN PLCXD2 SCML4 LPL LSS OPRD1 PLEKHM1 ANKS1A BNIP2 LDHAL6A WHRN PKHD1L1 TAOK1 FAM114A1 PREX2 SPART HSD17B13 ANKRD18A NME7 TDRD1 TTC6 SLA FBXL14 USH2A GPR26 ZNF555 ANKS1B SIVA1 TRIM59 SFMBT2 CR1L HDAC9 NBEA MOB2 LRRK2 SGCD ZBTB7C CELA2A ADAT1 CENPI NANOS3 ITSN1 MROH5 CDKAL1 APBB1IP TM9SF4 REPS1 ZNF800 KCNMB2 PDE3B KLHL31 EXT1 PLCL2 MBNL2 FAM117B NOVA1 A2ML1 PDCD1LG2 MORC3 DCTN3 CSNK2A2 SMARCA4 LDLRAD4 PPM1H GALNTL5 NIPA2 PHLDB2 AUTS2 NPSR1 APLF ITFG1 FRMD5 MOGAT3 ADAMTS3 INPP4A RGS7 SLC16A10 SORCS1 RPRD2 POLR3F INTS12 RASA4 CMTM7 MAJIN PTPRG RARB AS3MT DCHS2 TRPC6 IQCJ-SCHIP1 CDH12 ERC2 EPHA3 ESRRG ZNF420 CNOT10 SPATA6 GRIN2A TSC22D1 EXOC4 LRRK1 ATP1A2 STXBP5 RNF19A ADAMTS14 GABRB1 FYRD1 CPNE4 TRMT6 MRPS16 RAD51B TEC HS6ST3 CNTN5 CYB5R5 POLA2 ERICH3 DMBT1 OSBPL10 LRP4 CLCN1 TNRC6B CATSPERE WNT2 SPPL2B CPEB2 NRG2 DDIAS AHNAK NCAPG2 GPHRA LSAMP ASB12 EML6 LRRC20 LHPP NBPF20 TTN EPB41L4A LRRTM4 PTPRS ATP10A JAZF1 TUBB6 CASR NBAS SLC26A7 ANLN TRPC5 SUMF1 MYOZ2 ANXA4 WDR1 AXDND1 GLB1 TBC1D30 HNRNPLL

Column: 12885_2024_12367_MOESM4_ESM.xlsx-ASIC2_GPD1L_and_FAM213A-Unnamed_9
Genes (365): HIVEP3 MACROD2 NUBPL DIO2 RC3H1 AVEN VCAN INTS10 WDR70 SUMF1 LGR4 CDH18 KCNMA1 POC1A RCSD1 AOPEP EXT2 CSMD1 KCNH7 CNTN5 PPP1R37 EPAS1 KIF5C NT5DC3 C1orf21 RUNX2 ZBTB35 RNF11 THOC3 CHN1 TAOK1 DYNC2H1 GMCL1 AHNAK CBFA2T2 WDR44 TBC1D5 GRM7 SUPT3H ZNF502 FBLN1 UBTF TCTN1 METTL6 ROBO1 DOCK3 APOLD1 UBE2J1 RUFY2 SUGCT MYRIP DNAH5 TENM2 ACOXL HACD2 LDLRAD4 ELAVL4 GALNT17 JPH3 GUCY2F LSAMP IL20RA TTC27 B3GALNT2 ZNF148 NOX3 NUDT3 RPS10-NUDT3 CTNNA2 TBC1D1 CADM2 KMT2A MARK4 ATP6V0A4 HDAC9 B3GAT2 ARAP2 AGBL4 SLIT2 CARMIL1 UNC13B PXYLP1 ITGA9 OPCML RCOR3 ZMYM4 NRXN1 USP24 RIT2 HOXD3 ST7 DMBT1 SNX29 SGIP1 ZPBP PAPPA2 MROH9 RERG CTTN MELK CMTM8 NOM1 FRMD4A REC114 SV2A RUNX1T1 NECTIN3 BTBD2 GDPD4 PRPF3 KIRREL3 NELL1 KRABD5 CNOT10 SGCZ GABBR1 ZNF345 SIAH2 FHIT INTS9 SHISA9 EPB41 IMPG2 NIPSNAP2 ITGAV MMS22L GOSR1 RYR1 TIGIT TTC21B PACRG HECTD1 DGKI KCNQ5 DCLK1 GFOD1 FAR2 NKAIN2 CFAP20DC BCLAF1 RGS6 EIF5B PRICKLE2 WWC2 TMEM164 MAP6 RAPGEF4 ZNF638 MLLT3 ADGRG6 SYT6 CREB5 BRIP1 ZNF704 MICAL1 PDZRN4 DCDC1 FAM171A1 UBE2Q2 FHIP2A CMTM7 MAN2A1 WIF1 SNTG2 PTPRD UBE2D3 DCP1A CAST SOX6 TPO APLF MTSS2 PCCB CEMIP KCNAB1 KCNS3 KRAS LRRK1 PSMA1 CAPRIN1 ERLEC1 MTO1 KCNC1 LAMP3 TMEM229B DLGAP1 APBB2 TPM2 VPS54 MPDZ TRPV3 WDFY4 DISC1 CDKL5 ZFC3H1 NRXN3 TNR ABCA13 COX7A2 LYPD6 PELI1 AFAP1L2 FAM20B TFEC KCTD18 COL25A1 ADAMTS18 KCNIP4 PSG11 RBFOX1 RBMS3 LRRTM4 RRBP1 TCL1A MTR COLEC10 FRMPD2 ZNF407 RFX3 DCDC2 ARHGEF38 NAV2 GMDS PHEX PTPRK ZDHHC21 HK1 SYN2 PSD3 VPS72 CD83 KCNH1 PGM2L1 KCNT2 PDE3B C14orf39 SIDT1 POLR2A PLCB1 NTN1 ADGRA3 DDX47 SRGAP3 CHEK2 SMURF2 PEBP4 INPP4A FGF13 LRRC40 MINDY1 THUMPD2 PMFBP1 NSUN7 NSFL1C PRKN PIAS1 PDE4D WASL METTL15 MTA3 ATP1A4 BABAM2 CFAP299 DNM1L NFIB EML1 LRRC4C QTMAN SEMA4B DPF3 CCDC14 BTBD9 VIT CTSK SPATA22 CACUL1 ZNF804B POC1B PRR12 MATN4 CLIP1 SLC5A5 GAS2L3 NAALADL2 PCDH7 PUS10 TOPAZ1 PLCE1 NCBP3 QRFPR IFIH1 POLA2 XPR1 NRP2 INHBB PABPC1 ESRRG PTPRG UBXN2A TPRG1 ADGB MRPS22 ZNF280C CDKL1 VPS45 TMEM267 KITLG PTPRN2 RASGEF1B OCM2 MDGA2 KCNQ1 CDH12 SPIRE1 CHRM5 CTNS RAB31 TRPC6 KRT80 PTPRM ZYG11B MLLT10 CNIH3 IGSF11 SCN10A HEG1 DUOXA1 SNU13 PIAS2 NELL2 HS6ST3 CC2D2A JAZF1 FBXL17 RPN1 PLCXD3 ST3GAL3 AMPD3 DUSP14 WWC1 IMPACT RFLNA CCDC149 ASTN2 RBM6 PDE4B GLCCI1 VTI1A PRPF38A PPFIA2 NLRP14 MCM3AP RABGAP1L EML6 CACNB2 BAZ1B CPA6 LIPC CRLS1 RB1CC1 IMMP2L ANKRD44 HS3ST4 PCSK6 VAC14

Column: 12885_2024_12367_MOESM4_ESM.xlsx-ASIC2_GPD1L_and_FAM213A-Unnamed_11
Genes (259): LINGO2 SPARCL1 WDFY3 FHIT FRMD4A OPCML IRAG1 SLC25A13 EGLN3 PAK4 FANCC PTPRD BCL9L SRPRB SLC2A9 FAAH2 TIMM17A AIPL1 ZNF644 C1orf74 ANKRD44 IRS2 NKAIN2 INPP4A TBC1D5 PTPRM HYDIN CNTN5 PTPRB A2M NELL1 SQOR RNF40 CHMP3 CSMD1 GAREM1 KCNIP4 DGLUCY GALC FAM193A EFNA5 EPS8L2 AGBL4 TNR MACROD2 PAIP2B MIA2 DKK2 UBE2E1 NAALADL2 COX7A2L SLC22A23 PACRG MYT1L SOX6 PADI3 ARHGAP32 LINGO1 TUSC3 CDKL3 MLLT3 SH2D4A TM4SF18 ADAMTS12 CDKL1 CTNND2 DOCK9 CACNA2D3 MYRIP GCNT2 LAMA3 RASGEF1B PLCB1 STIM2 COL5A1 CMTM8 HBS1L DNAH11 ATR SEMA5A KIAA0825 SH3D19 HIBADH LRRC28 ANO6 SPINDOC CRB1 PSG2 PIP4K2B CDH13 ATP2B1 LAPTM4B CNOT10 RERE CLVS1 EGFLAM GLIS3 ZNF385B IL1RAPL1 RAB3C BBS9 MINDY2 DLG2 GRIN2A PSMD1 LATS1 RAB3B CRPPA NPIPB9 SPG11 SCN7A SPON1 RAB31 KL DCDC1 GALNT18 PPM1D VIT VIL1 KDM4C BMP8A MMP15 NARS2 NOMO2 PXDNL IMMP2L CNTN4 TEX28 CCDC39 MYLK ZFPM2 DNM3 CIP2A UBE2E2 C2CD3 LRP1B ACP3 LRBA DMD PDZRN4 SLC12A2 GLI2 USH2A DDX31 FGF14 ZSCAN29 CCDC171 NAV2 CNKSR2 PLCB4 MTHFD1L TMEM64 PDLIM5 SYNE1 HERC1 GHR KIF26B SOX5 CASC3 DYTN NRG1 ANLN USP15 GNA12 CFAP210 MPP7 SPC25 EXOC2 NELL2 KIAA0232 ARHGAP25 SBF2 TFEC DDR2 SHISA6 CCAR1 DNAH5 PAPPA2 EML6 CMTM7 GTF2H1 COBL RASGRF1 STUM BMPER AXL PRKN TMEM131 GABRG3 RNF13 NBPF10 DRC9 SPAG1 GALNTL5 ZFHX2 RAB3D AGO4 PARVA LRRTM4 ANKRD55 SGCZ GLCE PAPSS2 BBOX1 DCUN1D2 ADH1C LRRC4C GPC6 AEBP2 FMNL3 CCDC150 DAAM1 RBMS1 MSR1 AMMECR1 PREX2 CDH18 GRM7 NCOA7 IQCJ-SCHIP1 PLAU DOCK3 THRB ANKRD46 SYPL1 STON2 NEGR1 ATP6V1A POLA2 RTN1 CFAP69 CDH9 F2R PIK3C2G CNOT2 VPS41 ERC2 ERC1 SYTL2 FLNB THSD4 GMDS PDE4D ZBTB20 DOCK8 SUPT3H GOLM1 FRMPD4 GPSM2 PPP1R12B ADH1B NBEA PRTFDC1 SDCBP DLGAP1 AZIN2 RAD18 KCNIP1 AFG2A

Column: 12885_2024_12367_MOESM4_ESM.xlsx-ASIC2_GPD1L_and_FAM213A-Unnamed_13
Genes (292): TAX1BP1 ATF7 ZAR1 OPA3 B3GAT3 MICU2 BDP1 RBM47 TNRC6C GLRA3 EML4 OAZ1 CACNG2 TSPAN14 DOCK2 KANTR TBC1D16 FGF14 NPIPB3 RAPGEF5 POU2F1 TUBB3 SPATA33 CDR2 TRIM71 METRN ENDOV NDFIP1 RNF216 HACD3 DNAJC3 FRMD8 BLVRB APOL6 ZFC3H1 MRPL45 TMEM33 RNF141 MORC4 STARD6 TIGIT IGHMBP2 ITGA8 NOMO2 CROCC2 CEMIP SAFB NCALD ORC1 KISS1 LARP1B STARD9 MAPK8IP3 TRPM2 EIF4G1 DLG3 SEC22B DHTKD1 KRAS MEGF11 THSD7B PKP4 SNRPF GTF3C2 RANBP17 IFI35 CDH3 PRKCB TMEM221 ZNF114 BAG1 ANXA6 MNAT1 CHAF1A NXN ATAD3C ZCWPW1 TYW1B POLR3GL CPA6 ACOT2 AK3 FOXP4 IL40 EPS8L2 SH3BP2 GPR4 FUT5 SH3GL1 RAF1 RHOD TTI2 HOOK2 FHIT CDH23 NUCB1 CAMK1D HNMT GOLM2 ZNF850 ACAT1 ST8SIA2 HIP1R PITPNA TMC1 MAN1A1 CNTNAP5 EHMT1 CPNE7 TNS3 ATP11A GPC5 CCDC92B CLTA HOATZ TET2 PLEKHA5 ZNF346 GLIS2 FANCA UACA PIGL KRTAP16-1 USH2A CYP2A6 TANGO6 TENM2 INSR C1GALT1 LMX1A CRISPLD2 RIPK1 MYH14 JOSD1 LRP5 TET1 ALDH1A2 DOCK6 PDXDC1 ARV1 RBL1 IMMP2L RTBDN CDYL TTC13 HOMER2 BLM HPSE SEC16B SORCS2 PRKCZ FAM178B EEF2 NEU4 MRAP2 HEXB AKAP8 PRSS36 RHBDL3 ADGRG3 PIM3 SANBR PTPRN2 PPTC7 TENT4A RPH3A DCP1A SLC12A7 TULP4 ABCA3 SETD1A LMNA WASF1 SPPL2B TRAPPC12 ACTL8 HRAS HSPBAP1 NRXN1 BRIP1 SORL1 ANKRA2 MRPS22 TRIO PSG8 LSM1 SLC25A41 KHDRBS3 SKAP1 LRP8 MRPL49 RGS7 ELSPBP1 SCLT1 PDGFC WDR37 FA2H DDX27 SLC37A1 EGFR AMHR2 NR3C2 ZNF573 KLHL26 CLPB PTBP1 MROH9 EML6 SPAG6 FCGRT ANKS1B PLEKHB2 GLIPR1L2 LOXL1 ZZEF1 GOLGA8M CNGB3 TBX5 DSP CPPED1 CDKL1 PLCL1 MYNN SLC6A4 CCDC61 HMOX2 WBP1L KCTD3 CDH18 EYA2 SMIM7 FBXO11 CPEB3 DTNB PCED1B DVL1 PABPC4 RHPN2 ROCK2 MRTFA SHC4 NBAS PRICKLE1 ILF3 PISD PYGB WDR27 DPP6 PCGF3 KDELR3 RREB1 IFT74 POMGNT1 CLIC5 FBRSL1 TRIM28 SOX6 MICAL2 GTF2F2 NCAM2 PRDX6 TMEM259 PRKCA MPPED1 DOCK8 TRIP12 PSMD13 ISM1 DNAH2 TADA2A HIPK3 MIPOL1 NMT1 WWP2 TBC1D22A MACF1 HDAC4 ABCC5 MFAP3 CD209 UBOX5 ZBTB7A EIF4G3 ATXN10 NISCH ZFP90 LMNTD1 POLA2 PSEN1 EIF2S2 NALF1 PRP4K

Column: 12885_2024_12367_MOESM4_ESM.xlsx-ASIC2_GPD1L_and_FAM213A-Unnamed_15
Genes (303): ABCD3 METTL16 DPM1 EPM2A MSH4 PRKCA MEMO1 SYNPO ART3 LRCH3 ADK POLI FCGRT RXFP2 RNF6 AGBL3 LIMA1 SRRM4 REDIC1 UQCC1 NRG1 VPS52 PLS3 CAMK2B CNGB3 AP3D1 USP12 RYR1 KLHL1 DNM3 SLC25A44 KDM6A SLC25A26 XKR6 PIK3C2G ZC3H14 SNTA1 CHFR CD109 SECISBP2L CACNA2D3 SDK1 CPLANE1 PARN SGMS1 SPINK8 STAM ARID3B MTA3 ZNF155 RHOBTB3 TSPAN14 LANCL3 POLA2 CHCHD4 MYO10 VANGL2 PSMD14 VRTN LPP COLEC12 EPS15L1 HMCN1 KDM2B MTOR PTGFR STK17A BZW1 CYYR1 RASGEF1B ZNF277 PI4KA MTMR2 INS-IGF2 SKI RNF141 COBL EBF1 TMEM9 GFRA1 PPP4R4 ADAMTS12 NCDN SYAP1 NDRG4 NLRP4 TMEM132C KIF26B CNTN5 MAST4 ANKRD11 SLC71A2 ATAD2B HECTD4 ZNF236 STARD13 PTGFRN YJU2 CDCP2 BCKDHB KIAA1671 ABHD5 BBS9 NKD1 ASPN SPMIP4 FBRSL1 COBLL1 PNPLA2 RLF LIG1 DGKI CNST IFRD2 ADGB OLA1 C1orf167 SORCS2 AMPD1 A2ML1 SLC47A1 PTPRD SLC45A4 ZNF577 SSR1 DNAJC16 USP45 BCO2 INSC RASGRP3 IQCM CMTM7 CDKL1 ZNF578 C12orf56 PIN4 POLE EIF4E2 EXD1 PPM1E SBNO2 NAA15 FBXO17 CLASP1 MORC4 MYO1C TMC1 SH3RF3 ZFAND6 GBA2 PTPRN2 MYO19 ATAT1 ALDH1A2 SUMO3 THADA LBH SH3BP2 ZNF37A CTNNA1 BRD9 ANO1 PPIL3 RNF216 SMOC2 FRYL PRR5L DESI2 H2BC18 NTM MUC12 PIK3R6 TTC7A LTBP1 TRRAP ADORA2B CAMK1D FBXW11 FAXC ACOT2 AKT3 NUCKS1 ADAM33 LPCAT1 VPS35L ATP6V0A4 KLHL13 ADAP1 DOCK1 DENND5B ZSWIM7 TNXB CABCOCO1 LMNA XYLT1 ANK2 RBFOX3 COL24A1 ERCC8 CCDC30 G6PC1 SKAP1 DNAH17 P4HA1 SCN8A ACO2 MLIP ADGRG6 CFAP57 ZNF443 SMOX SESN3 EEF2K SNRPE HAGH MALRD1 CCDC126 ZNF850 SPMAP2L ATAD1 INPP4A C8orf34 ANAPC7 FBLN7 MICAL2 ACSM2A KCNAB1 GTPBP1 PRUNE2 ABI2 CASK EVL CDK5RAP2 KSR2 JAK2 SEL1L3 ENTPD1 MAP7D2 GAK LAMA2 KNTC1 UIMC1 FKBP9 OR4N2 LRRC25 SPP2 NRXN3 MCTP2 MTTP RASA2 KLRD1 SYT16 VAX2 KLHL9 HS6ST1 CACNA1E UPF2 THSD7B ACOX3 SEC14L5 SLC39A8 HM13 TPRG1 SLC27A6 DOCK6 CILK1 ARL6 RAVER2 AKR1E2 NECAB1 ZRANB3 RAET1E GPR75-ASB3 TMEM132B KHDC4 ERBB4 WDHD1 MEGF11 CCDC91 VSTM2B TBC1D10B HGSNAT CAMTA1 LYPD6 ERRFI1 USP9X NARS2 DDX27 AHI1 IFT88 PDE7B NIN CFAP70 OSMR KMT2A COX19 ATE1 GUCY2F MICAL3 GRIK2 ACOT7 SLC9A3 AFF3

Column: 12885_2024_12367_MOESM4_ESM.xlsx-ASIC2_GPD1L_and_FAM213A-Unnamed_17
Genes (144): EVC2 EDIL3 AUTS2 CEP63 ADD3 ATRNL1 MARK3 NALF1 C1S ZNF624 FAM219A SYNDIG1 CFAP46 COLEC10 CNGB3 ESRRG MSRA PARD3 ANXA4 ADCY1 ATXN1 KLF12 FBXL17 CTNND2 PKD1L1 THADA LARGE1 IQCE RGMA RHEX PRSS41 RGS7 LRRC69 ATP2B1 SF3B3 PNPLA8 SEC24B GABRB1 NOL4L FAN1 SPOCK3 RUNX1 FLRT1 DNAH12 RHEB MCUB YAE1 PREX2 MAP7D2 RAD51B PRTG ZSWIM5 BLTP3B KIAA1328 MAGI1 TAFA5 TRIO PER3 LDB2 TRIP10 APBB2 CBLB CPAP PTPRU FREM1 ACOT2 ADARB1 LAMC1 FBXL7 SAMD8 GAB2 STAB2 ECHDC1 DPCD EFNA5 RPH3A RNF150 EPHA3 PPP2R3C POLE VMP1 CLIP2 SSPN RFTN2 RBL1 PPP6R2 SBNO2 INVS SLC12A7 CAMTA2 POLA2 GFPT1 TNFAIP8 ADCY8 EEPD1 HPSE ACTL8 CACNG2 JOSD1 SGCD C19orf38 MYRIP NAA11 CDKL1 SULF1 SNAP91 GAK ANK1 SRGAP3 ZBTB7A ZNF385D PMF1-BGLAP SCML4 KDM4B MVB12A SHC3 HUS1 TBCE CCDC127 PMF1 PCDH9 IFIT5 ADGRD1 ADRA1B KCNC1 MANBA LRMDA PTER TANC2 DNAH2 GTF2F1 PRDM16 KIF16B CREB3L1 SYNGAP1 SIGIRR UBAC2 NIM1K SGCG ATOH8 RFX5 CAPZB RANBP3 PGAP2

Column: 12885_2024_12367_MOESM4_ESM.xlsx-TGFBR3_TRAM1_and_WDR62-Unnamed_1
Genes (81): MLH3 SLCO1C1 TRAM1 PCDHA10 PCDHA12 NRSN1 CYB5R4 UBE3C FAM169A FRMD4A USF3 GATAD2B SOSTDC1 ERP44 TPM2 DDX10 BRD9 RYR2 ATAD1 CPED1 PCDHA1 BNC2 SASH1 SLCO6A1 PCDHA6 PCDHA11 PTPN5 NUDC PCDHA4 PCDHA8 KCNQ5 NFIA UBXN2A WDR62 MTAP ASIC2 SLC16A14 MMP16 PCDHA13 AOAH SLCO2B1 PCDHA3 PCDHA2 GPR32 EVA1C MYH7B ADCY6 CACNA1E IL16 EIF2D MLLT3 B3GAT3 DRAM2 FAM234A BNIP3 PCDHA7 NCKAP5 PCDHA5 N4BP1 PIR USP37 TTC27 MLIP RHBDD1 PCDHA9 AHCYL2 COL4A6 MAP3K20 PCDHAC1 DLG2 SLC32A1 LENG1 PHKB ANKRD36B ZFHX2 DAPK1 CREB3L2 ZMIZ1 TMEFF2 MIS18BP1 TENM3

Column: 12885_2024_12367_MOESM4_ESM.xlsx-TGFBR3_TRAM1_and_WDR62-Unnamed_3
Genes (29): SUMF1 SLC16A14 CPNE4 NCKAP5 TMX3 CADM1 ANO2 TRAM1 STYX B3GAT3 RYR2 GNAL SSU72 MYO5B GMPR ANK3 NEGR1 ASIC2 PHKB MMP16 BBS9 SPOCK3 ZNF33B SEC14L1 SPTBN1 SLC9A9 THSD4 HAO1 LRRFIP2

Column: 12885_2024_12367_MOESM4_ESM.xlsx-TGFBR3_TRAM1_and_WDR62-Unnamed_5
Genes (40): NCKAP5 SLC16A14 DNAH14 RPRD1A IL1RAPL1 PAG1 NCAM1 ASIC2 DOCK4 IL18RAP ACCS DNER VAV3 FGF14 WDR62 TRAM1 RALGAPA2 RGS6 ACER3 PLOD1 RYR2 DOP1B NTF3 AMZ1 DLG2 TBC1D32 EMC2 KCND2 EGLN3 CSNK2A1 SCIN CDH5 PRCC SLC25A21 SPTSSA SLC7A11 POM121C PHKB PACRG SLC10A6

Column: 12885_2024_12367_MOESM4_ESM.xlsx-TGFBR3_TRAM1_and_WDR62-Unnamed_7
Genes (159): ZNF418 NUDCD1 TMC2 PLCL1 SNX18 ZFAT GRM7 TRIM33 TMEM39A ABI3BP TGFBR3 PRIMPOL SLIT2 RBCK1 HUWE1 WWC1 PLGRKT C17orf100 OPRD1 RBL1 CUBN ST7L PITPNM2 TMPRSS13 DOCK3 NECTIN2 PHKB IL6ST DOCK10 ASCC3 PCDH15 CCDC28A GNE ANO9 GSAP CCDC39 KHDRBS3 RYR2 NSD2 COL13A1 MYO1D TMEM38A TMCO1 SCRN1 UNC5D KCNH7 DIABLO TMEM132B RGPD3 PTPRD AAMP FOXK1 EYA1 CALCB COL14A1 CPE TET3 CENPA DIS3 NXPH1 ERICH3 VCAN JAKMIP2 SLC45A2 PLAAT2 ST14 CC2D2A BAIAP2 NEBL KIRREL1 KIF13A PLOD1 LIMA1 INTS6L SLCO1A2 ZFTRAF1 FGF18 TMPRSS15 PPARGC1A AQP11 AGFG2 GSKIP ANP32A PLB1 CDKL1 RAB11FIP4 WDR62 SYN3 SPARC DPM1 PRICKLE2 VAV3 EPB41 POLA2 XPNPEP3 SLC16A14 TEKT3 OSCP1 GOLGA4 CSMD1 GK5 RAP1GAP2 GALNT13 KCNIP1 MEGF8 CHLSN CDH23 NALF1 UGT8 CCDC192 MDFIC2 CFAP91 LHFPL6 EDIL3 RNF150 KCNQ3 WDR64 NCOA2 TMEM132D COL8A1 SLC9A4 CDK10 FAM135B GSDMC PHACTR1 MAP3K12 AHDC1 PAPPA COL4A6 SNX6 ADGRL3 ASIC2 MRPS27 BAG1 CARMIL1 SLCO1C1 MBNL3 RBBP4 TEX2 LRFN5 PDE6A HLCS ROR2 DLG2 SSBP2 NAP1L4 SMC2 CWC22 JPT1 CYB5R4 FGF12 SULF1 BTBD9 SHROOM2 FAAP20 TMEM74 DRC8 YPEL3 MAGI2

Column: 12885_2024_12367_MOESM4_ESM.xlsx-TGFBR3_TRAM1_and_WDR62-Unnamed_9
Genes (65): C3orf38 IGF2BP2 PHKB HMCN1 AP2B1 RASAL2 FOXP1 ADGRL4 ELAVL4 SEMA3A C9 MYO5B WDR7 TLE5 MTA1 RAB6B DUS2 SPSB1 DLG2 KALRN UTRN TSHR ZEB1 SORCS3 SNX24 MOK SGK1 WHR1 TGFBR3 ADIPOR2 RYR2 CNTN4 GALNTL6 MACROD2 RASA3 MGST1 NALF1 ZC3H3 ABTB2 HHLA1 PLCL2 DAB2 IGF2R WDR62 SLC16A14 SAMD12 TXNRD1 HNRNPLL HEATR1 CHST11 LARGE1 ARHGAP44 EPHA3 ALK CDC42BPA ASIC2 FAR2 ZBTB20 DOCK2 AEBP2 PC PRR12 NCOA2 FAM13C IL2RA

Column: 12885_2024_12367_MOESM4_ESM.xlsx-TGFBR3_TRAM1_and_WDR62-Unnamed_11
Genes (62): OSBPL1A TMEM183A TGFBR3 SLC6A2 DLG2 OPCML IFT38 RGS5 SLCO1C1 JPH1 OSBPL3 WASHC4 LHFPL4 SCMH1 DSC1 CLEC1A CLIC5 WDR62 COL4A6 ANO3 TMEM50A ROR2 ANKUB1 GSTM5 ADAM20 RYR2 PHKB LDLRAD4 SLC16A14 MRPS27 WWOX DUSP22 ZNRF1 PTPRD CPT1C NRG1 MEPE SETDB2 TCP11L2 NCKAP5 FAT1 CRPPA DNAJC8 TMEM74 ASIC2 NR3C1 NPAS3 GFPT1 POLQ DENR MLC1 ACTN1 TJP1 BACH2 MDGA2 AAMP PHKA2 CHST11 POLA2 RFX4 JPT1 SBF2

Column: 12885_2024_12367_MOESM4_ESM.xlsx-TGFBR3_TRAM1_and_WDR62-Unnamed_13
Genes (81): MAPK8IP3 RORA JPT1 BBS9 TRAM1 RBM5 RYK PKP3 ERAP2 COL4A6 RBL1 SULF1 TGFBR3 SH3TC2 CNOT1 TXNRD1 ONECUT1 KCNIP4 CHL1 SPINT2 CAST JARID2 FEZ2 NFKBID FRMD4B SLC16A14 RUSC2 NPM2 UBE3A S1PR5 NUDCD1 SEC14L1 RBM6 LDLR SLC26A7 C17orf75 PLOD1 ADGRL2 GLG1 SLCO1C1 PXDNL AHCYL2 TMEM64 GTPBP10 PATL2 KIAA0586 MAPRE2 NMNAT3 GRIN2B SMN1 LIMA1 HAUS6 HMBOX1 ADAMTS12 LAMC2 SYT12 MTMR6 RIPOR2 CHST11 BARD1 MKNK1 GDA AUTS2 MYO10 POU6F2 PHKB ILRUN OPRD1 NAV3 ALOXE3 NRF1 CAPN13 DIS3L2 CIMIP6 ZNF146 DPEP1 IGF1R POLA2 ERBIN ASIC2 DLG2

Column: 12885_2024_12367_MOESM4_ESM.xlsx-TGFBR3_TRAM1_and_WDR62-Unnamed_15
Genes (40): SLAIN2 UTRN PHKB BBS9 CPLANE1 TCF12 MYT1L CEP192 TRAM1 ABTB3 HIVEP2 MAP3K7 ASIC2 TENM2 DMD ZNF665 USP14 HDHD5 RERE SOX6 NKAIN2 SLC16A14 CAPNS1 MOCS2 TTC7A TSPAN18 GSG1L SDK1 KIF16B KANK1 CAMTA1 NUDCD1 LCORL VAC14 REST SPPL3 RBPMS2 ABHD16A DLG2 RAB3C

Column: 12885_2024_12367_MOESM4_ESM.xlsx-TGFBR3_TRAM1_and_WDR62-Unnamed_17
Genes (42): SLC16A14 PLAGL1 WDR4 ATXN3 MAP4K2 EPB41 PHKB TRAM1 DAB1 RIPK4 ROCK1 CDKL1 POLR3E PLOD1 TGFBR3 CAP2 TRIM11 RERE RNLS ASIC2 SLCO1C1 GUCY1A2 IL6R PEBP4 ZNF571 CLK3 COP1 VGLL4 UNC5D YME1L1 PAM ARL17B GRIP1 NUDCD1 LTBP2 HS3ST4 STRN3 CTNND2 DLG2 EEF1E1 CACNA2D3 POLA2

Column: 12885_2024_12367_MOESM4_ESM.xlsx-RN7SL5P_MIR663AHG_and_AJ009632-Unnamed_1
Genes (57): CDK13 RCOR1 PLD2 MAP3K13 CACNA1A LY75 VEPH1 SLCO1C1 LIN28B NCKAP5 OTULINL WDR62 CHLSN TGFBR3 PHKB PLXNC1 CD8B ACBD6 ASIC2 DOCK3 RGS20 GPCPD1 PRXL2A RBBP8 KIF5A NEURL1B PCLO SIK3 SLC16A14 ALCAM DOK5 CCDC60 PCDH11X UEVLD FAM91A1 FXYD6-FXYD2 EXD3 JPT1 MBP ABLIM3 RFXANK RGS12 USP6NL PRDM10 LY75-CD302 CLVS2 RYR2 IP6K2 GABRD SNX24 TRAM1 UNC5D IQCH VSIR GPD1L NUP210 SLC26A3

Column: 12885_2024_12367_MOESM4_ESM.xlsx-RN7SL5P_MIR663AHG_and_AJ009632-Unnamed_3
Genes (24): GPD1L CBFB RFLNA GSTCD ACBD6 WDR62 CCDC120 NCKAP5 MRAP2 TGFBR3 ASIC2 FOXP1 TMEM64 TRPM3 ARHGAP44 PIK3CA PHKB CDK3 ITGA4 DOK5 MYO3B SLC16A14 POMK PRXL2A

Column: 12885_2024_12367_MOESM4_ESM.xlsx-RN7SL5P_MIR663AHG_and_AJ009632-Unnamed_5
Genes (30): SYNE2 CCDC60 MMP2 SLC26A3 PIM2 SHOC1 USP6NL NMD3 PHKB WDR62 LRIG1 UNC5D NFIA VGLL4 ASIC2 RTN4R TNR SCARB1 PRDM10 NCKAP5 GPCPD1 SLC16A14 RIMKLA DOK5 SNX24 DLG2 TGFBR3 PRXL2A ABLIM3 PDZD2

Column: 12885_2024_12367_MOESM4_ESM.xlsx-RN7SL5P_MIR663AHG_and_AJ009632-Unnamed_7
Genes (40): ABCC4 UGT2A1 ZSWIM4 PEPD HECW2 KCNN1 DOCK9 CNGB3 CDK14 VSTM2B DLG2 STEAP1B GSE1 INTS12 SBNO2 PTPRD WDR62 FNIP1 ZNF397 PTPRN2 DNASE2 TGFBR3 RAPGEF4 HYDIN TMC2 ROBO2 ZNF225 SYNJ2BP SLCO1C1 KDM4C TSPAN9 KMT2D SLIT3 ASIC2 SYNJ2BP-COX16 TRIM44 TRAM1 COL13A1 UGT2A2 ATP13A2

Column: 12885_2024_12367_MOESM4_ESM.xlsx-RN7SL5P_MIR663AHG_and_AJ009632-Unnamed_9
Genes (10): ROBO2 NLRP2 CEP112 PTPRN2 ASIC2 GPC6 PEPD CAV1 SNX29 TMEM144

Column: 12885_2024_12367_MOESM4_ESM.xlsx-RN7SL5P_MIR663AHG_and_AJ009632-Unnamed_11
Genes (12): POLA2 RFLNA EEF1AKMT2 PTPRN2 PEPD COL26A1 ROBO2 TRAM1 ZNF664 LRRC2 ADAMTS6 ASIC2

Column: 12885_2024_12367_MOESM4_ESM.xlsx-RN7SL5P_MIR663AHG_and_AJ009632-Unnamed_13
Genes (42): BAZ2B PRKD1 MYO9B CAMTA1 NCAM2 NTM DOCK5 CELF2 VWA5A ATP12A GLI3 NTRK3 PPP2R2C DOCK11 MRPL33 SNTB1 LMNB1 UBAP2 MAP3K20 C10orf71 DNER ASIC2 ARAP2 CHEK2 KIF26A MINDY4 WDR62 CLIC5 KIRREL3 MEIOB HNF4A ZNF33B ETV3 SLCO1C1 JPT1 CAV2 PTK7 RBL1 KCNK10 PAM ABCA13 PLEKHA5

Column: 12885_2024_12367_MOESM4_ESM.xlsx-RN7SL5P_MIR663AHG_and_AJ009632-Unnamed_15
Genes (17): AIM2 PRDX3 ZBTB25 CLTB ERBB4 BAZ2B HTR5A SGCZ RNF157 KCNK10 KIAA1958 SLC26A8 DNER SEMA3A KLRD1 ASIC2 METTL6

Column: 12885_2024_12367_MOESM4_ESM.xlsx-RN7SL5P_MIR663AHG_and_AJ009632-Unnamed_17
Genes (16): UTRN JPT1 CLYBL RP1 PHTF1 ZNF76 BAZ2B WDR62 GARNL3 KCNK10 FLT3 ASIC2 EXT2 FGF12 DLG2 STRAP

Column: 12885_2024_12367_MOESM4_ESM.xlsx-CDKL1_OPRD1_PLOD1and_AL117692_1-Unnamed_1
Genes (32): PCNT CDK20 TRAM1 SYNE2 USP6NL PTPN9 PHKB RFXANK PLXNC1 PRXL2A ABLIM3 GPD1L GPCPD1 ALCAM WDR12 ZNF345 NCKAP5 MAP4K5 TOM1L1 GABRD ELMO1 DOK5 SLC16A14 ADCY5 ITGA3 GRM4 ARID4B NIN OLFM2 RCC2 ASIC2 L2HGDH
